Paper: PMC7197135
Source: Rummagene, which extracts columns of genes from supplementary tables. Genes are given as human symbols even where the study used another organism, and not in the table's order.

Column: 12935_2020_Article_1213.nxml--Unnamed_0
Genes (10): CEBPA FLT3 IDH1 IDH2 MMUT NPM1 NRAS RUNX1 TET2 WT1

Column: 12935_2020_1213_MOESM1_ESM.docx-1-IL15_UP_V1_UP_pathway
Caption: after stratification by FAB classification, risk stratification, age, cytogenetic status, transplant status, TP53, FLT3, NPM**1**  Additional file 1: Table S1. The statistical methods used in present research. Table S2. The top 15 genes with the highest score of each pathway through the Cytoscape “cytoHubba” module analysis
Genes (15): BYSL CCL21 CCL4 CD69 CXCL12 FOS FOXP3 IL10 NOB1 PNO1 RIOK2 RPP25 SLAMF1 TNFRSF4 TSR1

Column: 12935_2020_1213_MOESM1_ESM.docx-1-Cytokine-cytokine_receptor_interaction_pathway
Genes (15): CCL4 CCR7 CD27 CD40 CD40LG CD70 CXCR5 FASLG IL2RB IL7 IL7R TNFRSF18 TNFRSF4 TNFRSF9 TNFSF9

Column: 12935_2020_1213_MOESM1_ESM.docx-1-Immune_response_pathway
Genes (15): CCR7 CD27 CD274 CD40LG CD70 CD86 CTLA4 FASLG ICOS IL7 IL7R TNFRSF18 TNFRSF4 TNFRSF9 TNFSF9
